Paper: PMC8841855
Source: Rummagene, which extracts columns of genes from supplementary tables. Genes are given as human symbols even where the study used another organism, and not in the table's order.

Column: fcell-09-782736.nxml--Genes
Caption: RT-PCR system using SYBR-Green (Roche) and following manufacturer instructions. Primer sequences are shown on **Table 1**  The primer sequences used in this study are listed as followsATG4ATG5ATG7LC3BP62ULK1RUNX2OCNOPNALPFGF23GAPDH
Genes (9): FGF23, RUNX2, BGLAP, ATG7, MAP1LC3B, ATG5, GAPDH, ULK1, SPP1
